Paper: PMC11099245
Source: Rummagene, which extracts columns of genes from supplementary tables. Genes are given as human symbols even where the study used another organism, and not in the table's order.

Column: Table_1.XLSX-Table_S6-Unnamed_2
Genes (219): ABCF1 ABHD12 ACP1 ACSL1 ACSL4 ACTRT3 ACVR2B AFF1 AFF4 AMOT ANGPTL7 AOC3 AR AREL1 B4GALT5 B4GALT6 BAMBI BCL2 BCL6 BCL9L BDP1 BORCS5 BPNT2 BUB3 C6 CAPN6 CCN1 CCN2 CCNJ CCNT1 CDK1 CDK2 CDK6 CENPF CFAP65 CFAP68 CILK1 CLIP1 COX18 COXFA4 CPEB3 CREB1 CUL5 CZIB DDX5 DHCR24 DICER1 DMXL2 DNAJA1 E2F1 E2F5 EDN1 EGLN2 EID2B EIF4EBP2 ELAPOR1 ENPP4 ERBB2 ERBB3 ERGIC2 ESRRG ETF1 ETNK1 EZR F2RL2 FOXJ3 FYRD1 G3BP1 GLO1 GM2A GNAS GOT1 GUCD1 HMGB1 HMGB3 HOXA11 HOXA7 HSPA8 IFT54 IFTAP IL24 IL32 IMPACT INPPL1 IPO7 ITGA5 IVNS1ABP JMJD1C KCNJ10 KCTD16 KCTD20 KLHL5 LAMC1 LCOR LEFTY1 LMNA LPCAT1 LRP1 LRRC59 LRRK2 LRRTM4 LYN LYSMD3 MAML2 MAOA MAP3K9 MAPK14 MARCKS MDH2 MED1 MED13 MGLL MIDEAS MMD MRPL44 MSN MYCBP NCAPG NDUFB2 NEK9 NFAT5 NIPA2 NLK NOTCH2 NOX5 NPRL3 NSF NUDT21 NUFIP2 NUP62 PAIP2B PANK1 PARD6B PHC2 PHF12 PHF8 PHLPP2 PICALM PIP4P1 PLAGL2 PLCXD2 PRDX2 PRKCE PRLR PRR15 PRRG4 PTEN PTPRJ PTPRM PUS3 RAB11FIP1 RABGAP1L RAN RAP2B RBBP4 RFX7 RGP1 RGS6 RNF217 RTN3 RUNX2 SARAF SATB2 SERBP1 SERINC3 SERTAD2 SHISA6 SIGMAR1 SLC25A25 SLC38A1 SLC39A14 SLC41A1 SLC5A12 SLC7A2 SMAD1 SMAD2 SMAD4 SMIM13 SMNDC1 SPDL1 SQLE SRC SRD5A1 SRSF6 STK38L TAF11 TCF20 TEX35 TM9SF2 TMEM123 TMEM170A TMEM201 TMEM239 TMSB4X TNFSF8 TNIP2 TOLLIP TP73 TXNL1 UBE2G1 UBE2Q1 UBE2Z UVRAG VAMP1 VEGFA VPS52 VTI1A XPOT XPR1 XTBD1 YEATS2 YES1 YWHAH YY1 ZEB1 ZEB2 ZKSCAN1 ZNF585B ZSWIM5

Column: Table_1.XLSX-Table_S8-Unnamed_2
Genes (1791): A2ML1 AASDHPPT ABCA8 ABCB10 ABCC12 ABCC3 ABCC6 ABCG2 ABCG8 ABHD15 ABI2 ABL1 ACADSB ACOX1 ACSF3 ACSL1 ACTB ACTR1B ACTR2 ACTR3B ACVR1B ACVR2A ACVR2B ADA2 ADAMTSL1 ADD2 ADGRG1 ADGRG6 ADM2 AFAP1L1 AFG2A AGAP9 AGL AGO2 AGPAT5 AIP AKAIN1 AKAP11 AKAP7 AKAP9 AKR7A2 AKT1 ALCAM ALDH5A1 ALDH9A1 ALG1 ALG10 ALG10B AMER1 AMMECR1 ANAPC10 ANAPC15 ANG ANKRD13A ANKRD40 ANKRD6 ANLN ANO6 AOC3 AP1S2 AP2M1 AP3B1 AP3M2 APAF1 APC APOL6 APOLD1 APPL1 ARF1 ARF6 ARFGEF1 ARHGAP1 ARHGAP11A ARHGAP19 ARHGAP29 ARHGAP31 ARHGDIA ARHGEF10 ARHGEF26 ARHGEF40 ARID1A ARID2 ARL2 ARL2BP ARL4C ARL6IP1 ARLN ARPC3 ARPC4 ARRB1 ARRDC3 ARSB ARSK AS3MT ASB1 ASB8 ASPH ASPM ASRGL1 ASTN2 ATAD1 ATAD2 ATAD5 ATF1 ATF7IP ATG10 ATG13 ATG2A ATG4A ATP10D ATP1B1 ATP5F1A ATP5MC3 ATP5MG ATP6V0A2 ATP6V1G1 ATRNL1 ATXN7 ATXN7L3 B3GALNT1 B3GNT5 B4GALT6 BARD1 BBC3 BBOF1 BBS7 BCAS2 BCKDK BCL2 BCL2L11 BCL2L13 BCL2L14 BCL7B BCOR BCORL1 BECN1 BEST3 BET1L BEX3 BGLAP BICD1 BICD2 BICDL1 BICRAL BIVM BLM BLOC1S6 BLTP3A BMAL2 BMI1 BMP2K BMPR1A BMPR2 BORA BORCS7 BPNT2 BPTF BRCA1 BRCA2 BRD3 BRIP1 BRMS1L BRSK1 BRWD1 BSND BTBD19 BTC BTF3L4 BTG1 BTG3 BTNL9 BTRC BUB1B BYSL BZW1 C16orf46 C17orf58 C18orf54 C1D C1GALT1C1 C1QTNF3 C1QTNF6 C1RL C1orf198 C1orf226 C1orf53 C21orf91 C2orf15 C3 C5orf34 C6orf132 C6orf62 CA13 CA8 CAB39L CACNA2D3 CACNB2 CACNG7 CADM1 CADPS2 CALHM5 CALM2 CALML3 CALR CALU CAMK4 CAMTA2 CAND1 CANX CAPN7 CASKIN1 CASP10 CASP7 CAV1 CBL CBLB CBS CBX1 CCDC121 CCDC14 CCDC15 CCDC150 CCDC174 CCDC18 CCDC30 CCDC39 CCDC47 CCDC59 CCDC80 CCL3L1 CCND1 CCND2 CCND3 CCNE1 CCNG1 CCNO CCNT2 CCNY CCSAP CCZ1 CCZ1B CD164 CD207 CD300LG CD38 CD44 CD47 CD83 CD84 CDC14A CDC20 CDC25A CDC42 CDC42SE1 CDC50A CDC50B CDC7 CDCA4 CDCA8 CDK12 CDK14 CDK2 CDK2AP2 CDK4 CDK6 CDKN1B CDKN2A CDKN2D CDKN3 CDON CELF1 CELSR2 CEMIP CEMIP2 CENPA CENPE CENPF CENPH CENPI CENPK CENPM CEP128 CEP19 CEP295 CEP43 CEP55 CEP78 CEP85L CERK CERS1 CERS2 CERS6 CES2 CFAP43 CFAP97D1 CFL2 CGNL1 CHAC1 CHCHD5 CHD7 CHD9 CHDH CHERP CHM CHML CHPT1 CHST12 CHSY3 CIAPIN1 CIB2 CILK1 CIT CKAP2L CKAP4 CKLF CLCC1 CLIC1 CLIC5 CLIP4 CLK1 CLK4 CLN6 CLPSL1 CLSPN CLSTN1 CLVS1 CMBL CMPK1 CMPK2 CMTM6 CNEP1R1 CNNM2 CNNM4 CNTNAP3 COBLL1 COCH COG6 COL1A1 COPS7A COQ3 COQ7 CORO1C CORO2B COX19 CPE CPNE2 CPS1 CPSF6 CRAMP1 CREBL2 CREBZF CRISPLD2 CRK CRLF3 CRMP1 CRTC1 CRYBG3 CS CSF1 CSGALNACT1 CSGALNACT2 CSTF1 CSTF2 CTCF CTCFL CTDSP2 CTH CTIF CTNNBIP1 CTPS2 CUL3 CUL5 CUZD1 CXCL5 CXCR6 CYCS CYLD CYP24A1 CYP2W1 CYP4V2 DBF4B DBNDD2 DBT DCAF11 DCAF16 DCBLD2 DCP1A DCUN1D5 DDHD1 DDOST DDX11 DDX3X DDX50 DDX54 DDX6 DEAF1 DEGS1 DEK DENND1A DEPDC1 DFFA DHCR24 DHFR DHFR2 DHX36 DICER1 DIMT1 DIS3L DLG5 DLGAP5 DLX2 DMD DNAJB13 DNAJB4 DNAJB5 DNAJB9 DNAJC19 DNAJC24 DNAJC28 DNAJC3 DNAJC9 DNAL1 DNM2 DPF1 DPPA4 DRC2 DROSHA DSN1 DST DSTN DSTYK DTL DUSP16 DUSP18 DYRK1A DYRK2 E2F3 E2F5 E2F8 EAF1 EAF2 ECT2 EDA2R EDEM1 EDN1 EDRF1 EEA1 EEF1A1 EEF1A2 EFCAB11 EFNA3 EFNB2 EGR1 EHBP1L1 EIF2AK3 EIF2S1 EIF4EBP2 EIF4G1 EIF4H EIF5A EIF5A2 EIF5AL1 ELAPOR1 ELL2 ELOA ELOVL1 ELOVL4 ELOVL5 ELP3 EMB EMC1 EMC7 EME1 EML1 EML6 EMP2 EMP3 EN2 ENC1 ENDOD1 ENOSF1 ENPP4 ENTPD3 ENTPD7 ENTREP1 EOGT EPB41L1 EPB41L3 EPB41L4B EPDR1 EPGN EPHA6 EPHB2 EPM2A EPM2AIP1 EPS8 ERCC3 ERCC4 ERCC6L ERFE ERICH5 ERLIN2 ERMP1 ERVMER34-1 ESCO1 ESCO2 ESD ESR1 ESR2 ETS1 ETV3 EXOSC6 EXTL2 F2RL3 FAAP20 FABP2 FABP3 FADS1 FADS6 FAIM FAM110C FAM111B FAM117B FAM120AOS FAM13B FAM161B FAM168A FAM171B FAM199X FAM20B FAM222A FAM229B FAM241A FAM241B FAM53C FANCF FANCI FANCM FAT3 FAXC FBN1 FBXO25 FBXO3 FBXO31 FBXO36 FBXO4 FBXO5 FBXW2 FEM1A FEN1 FERMT1 FGD6 FGF2 FGFR1 FHDC1 FIRRM FKBP15 FKBP5 FKBP8 FKTN FLVCR1 FLYWCH2 FN3K FNBP1 FNDC3B FOS FOSL1 FOXA1 FOXC1 FOXJ3 FREM2 FRK FUBP1 FUT1 FYCO1 FZD1 FZD4 FZD7 FZD9 G2E3 GAB2 GABPB1 GABPB2 GABRB2 GALNT12 GAREM2 GARIN5A GAS2L3 GATA6 GATAD1 GATAD2A GATAD2B GATB GATM GCH1 GDE1 GDPD1 GEN1 GFPT2 GGA2 GGCX GID4 GID8 GINM1 GIPC1 GLCCI1 GLI4 GMEB2 GNG12 GNG3 GNRH1 GOLGA3 GOLGA6A GP2 GP5 GPATCH8 GPBP1 GPC4 GPHRA GPHRB GPR107 GPR137C GPR180 GPR19 GPR37 GPRC5A GPRIN2 GPSM2 GRHL1 GRHL2 GRIA1 GRIN2A GRIN2D GRK3 GRWD1 GSTK1 GTF2E2 GTF2F1 GTF2H5 GTF3C6 GTPBP10 GULP1 GXYLT1 GXYLT2 H3-3A H4C5 HACD3 HADH HAS3 HASPIN HAUS3 HBEGF HBP1 HCN3 HCN4 HDAC5 HERC2 HES1 HES6 HESX1 HEYL HHAT HHLA1 HIBADH HIC2 HINT3 HIPK1 HIRIP3 HJURP HMGA1 HMGA2 HMGCS1 HMGXB4 HMMR HMX1 HNF1B HNF4A HNRNPA1 HNRNPA1L2 HNRNPR HNRNPU HNRNPUL1 HOOK3 HOPX HOXA10 HOXA13 HOXB5 HOXB9 HPCAL1 HRH1 HRNR HS3ST3B1 HSP90B1 HSPA2 HSPBAP1 HYCC1 HYCC2 HYLS1 ICAM3 ICOSLG ID1 ID2 ID4 IDI1 IER3 IER3IP1 IFNLR1 IFRD1 IGDCC4 IGF1R IGF2BP1 IL15 IL17RB IL1R1 IL1RAP IL23R IL6R IL6ST IL7 IMP4 IMPA1 INCENP ING4 INIP INO80 INPP4B INPP5F INSIG1 INTS3 IQCC IQGAP1 IQSEC2 IQSEC3 IRAK1 IRAK4 IREB2 IRX4 IST1 ITGA3 ITGAV ITGB1 ITGB3 ITM2C ITPRIP JADE1 JAK2 JRKL KANK2 KAT2B KATNAL1 KBTBD11 KBTBD3 KCNC3 KCND1 KCND3 KCNH2 KCNJ6 KCNMB4 KCNS3 KCTD12 KCTD15 KDELR1 KDM1B KDM2A KDM2B KDM4D KHDRBS3 KIAA0408 KIAA0513 KIAA1143 KIAA1586 KIAA1671 KIAA1958 KIDINS220 KIF14 KIF15 KIF18A KIF1C KIF20A KIF20B KIF23 KIF24 KIF2C KIF3B KIF5A KIF5B KIF5C KIF6 KLF10 KLF13 KLF7 KLHL15 KLHL23 KLHL42 KLHL8 KLK4 KMT2A KNL1 KPNA4 KPNA5 KRTAP6-1 KSR2 L2HGDH LAMC1 LAMTOR5 LARP1B LARS1 LAX1 LBX1 LCE1B LCN10 LEAP2 LEPROTL1 LETM1 LETMD1 LGALS3BP LGMN LHFPL4 LHFPL6 LHX6 LIMCH1 LIMS1 LIN9 LINGO1 LIPA LIPG LMAN1 LMLN LMNB1 LMNB2 LMTK2 LOXL2 LPP LRIG1 LRP8 LRRC3C LRRC58 LRRC8C LRRCC1 LRRFIP1 LRRFIP2 LSM14B LUZP1 LYPD6 LYRM7 LYSMD3 LZIC MACF1 MACIR MAD2L1 MAGI3 MAN2A2 MANF MAP1LC3B MAP1S MAP3K1 MAP3K3 MAP6D1 MAPK6 MAPK8IP2 MAPK9 MAPRE2 MARK4 MASTL MAT2A MBD4 MBD6 MBNL3 MCAM MCM10 MCM3 MCM4 MCM6 MCM8 MCM9 MDM4 MED21 MED22 MED28 MEIS2 MELTF METAP2 METTL6 METTL9 MEX3A MEX3B MFN1 MGAT5 MIB1 MICOS10-NBL1 MIDN MIGA2 MIMS1 MINDY2 MIPOL1 MIS12 MIS18BP1 MITF MIXL1 MKI67 MLF2 MLXIP MMAB MMP20 MNS1 MOAP1 MOB3A MOB3B MOCS3 MON1B MON2 MOSMO MPDU1 MPZL1 MRNIP MRPL13 MRPL17 MRPL18 MRPL43 MRPL50 MRPS18B MRTFB MSH6 MSI2 MSN MSRB1 MSRB3 MT1F MT1X MTA3 MTDH MTERF3 MTHFR MTMR12 MTMR9 MTO1 MTRFR MTSS1 MXD1 MXI1 MYB MYBBP1A MYLIP MYO10 MYO1C MYOM2 N4BP2 NAA20 NAA50 NAB1 NACC1 NAV2 NBL1 NBN NBPF3 NCAPH NCBP1 NCBP2 NCEH1 NCKAP1 NCOA3 NCOA4 NDE1 NDEL1 NDFIP2 NDRG1 NECTIN1 NEDD1 NEGR1 NEIL3 NEK1 NEK3 NEK9 NEMP1 NEMP2 NFIB NFIC NFIX NFKBIZ NFYA NHERF1 NHLRC3 NHSL1 NID1 NIN NIPA1 NIPAL1 NIPAL3 NKAP NKAPD1 NKRF NKX3-1 NLGN2 NLK NLRC3 NLRP2 NMI NMU NNT NOA1 NOB1 NOD2 NOL9 NOM1 NOXO1 NPHP3 NPLOC4 NPNT NPTXR NR4A2 NR4A3 NREP NRF1 NRG4 NSD2 NSD3 NSF NT5DC3 NT5M NTN1 NTRK3 NTSR1 NUAK2 NUCB2 NUCKS1 NUDT15 NUDT3 NUF2 NUFIP1 NUP210 NXN OBI1 ODC1 ODR4 OGFRL1 OPA1 OPN5 ORAI2 ORC1 ORC4 OSBPL10 OSBPL6 OSBPL8 OTUB2 OTUD1 OTUD3 OTUD7B OTULIN OVOL1 OXGR1 P2RY1 P2RY2 P3H2 PABPC4 PACSIN1 PADI4 PAFAH1B1 PAK1 PAK4 PAK6 PALS1 PANX1 PARM1 PARN PARP11 PARP16 PASK PAWR PAX3 PCDH7 PCGF5 PCOLCE2 PCSK9 PDCD11 PDCD4 PDE2A PDE4A PDLIM3 PDP2 PDZD4 PEDS1 PEDS1-UBE2V1 PEG10 PERP PFKFB3 PGAP4 PGM3 PGPEP1 PHAX PHB2 PHC2 PHF10 PHF12 PHF19 PHF21A PHF6 PHTF1 PHTF2 PHYKPL PIF1 PIGM PIGX PIK3CB PIK3R4 PIM1 PIP4K2A PIP4K2B PIP4K2C PISD PITPNA PITPNB PITPNC1 PKHD1L1 PKM PKP1 PKP4 PLA2G12A PLAAT3 PLAGL2 PLAU PLCE1 PLCG1 PLCXD1 PLEKHF2 PLEKHG2 PLEKHM3 PLK4 PLOD1 PLS3 PLXDC2 PLXNB1 PNKD PODXL POFUT4 POGLUT3 POLA2 POLD3 POLE3 POLG POLQ POLR1F POLR2F POLR2J3 POTEG POTEM POU2F1 POU2F3 PPARG PPAT PPM1A PPM1L PPP1CA PPP1CB PPP1R12A PPP1R15B PPP1R16B PPP1R18 PPP1R26 PPP2CA PPP2R2B PPP2R2D PPP2R3B PRADC1 PRDM4 PRELP PRICKLE1 PRIM1 PRIMPOL PRKAA2 PRKAR1A PRKAR2A PRKCH PRKD3 PRNP PROSER2 PRPF38A PRPS2 PRR14L PRR27 PRRC1 PRRC2A PRRC2B PRRG4 PRSS23 PRX PSAPL1 PSD3 PSD4 PSMB5 PSMB9 PSMC3IP PSMD11 PSMD3 PSMD6 PSMG2 PSRC1 PTBP2 PTCD2 PTCHD1 PTEN PTGIS PTGR3 PTK6 PTP4A3 PTPN14 PTPRB PTPRE PTS PURA PXDC1 PXDN PYCARD QDPR QPCTL QRFPR RAB11FIP2 RAB1A RAB23 RAB27A RAB2A RAB2B RAB34 RAB3B RAB3C RAB40B RAB5B RAB6C RAB8B RABGAP1 RACGAP1 RAD1 RAD21 RAD51 RAD54B RADIL RADX RANBP3 RAP1GAP RAP1GAP2 RASGRP3 RASSF8 RB1 RBL2 RBM28 RBM48 RBM8A RBP7 RCBTB2 RCC2 RDH13 RDM1 RECK RECQL REEP1 REG4 RET REXO5 RFC4 RFFL RFLNB RFWD3 RFX1 RGL2 RGS19 RGS6 RGS9BP RHBDF2 RHCG RHOBTB3 RIC8B RICTOR RIMKLA RIPPLY3 RLIM RMDN1 RMI1 RNASE4 RNASEH2B RNASEL RNF141 RNF187 RNF19B RNF207 RNF26 RNF6 RNFT1 RNPC3 ROPN1L RORB RPAP2 RPAP3 RPGRIP1L RPH3A RPL12 RPL13A RPLP0 RPP25 RPS15A RPS27 RPS6KA5 RPS6KB1 RREB1 RRM1 RSBN1 RSBN1L RSRC1 RTKN2 RTL8A RTN4R RUFY3 RUNX3 S100A16 S1PR1 SACK1D SACK1G SACK1H SAMD13 SAMD15 SAMD3 SAMD4B SAMD5 SAMHD1 SANBR SAP30 SARAF SASS6 SATB2 SAYSD1 SBNO1 SCAMP4 SCD SCMH1 SCN5A SCN7A SCRN3 SCUBE3 SDAD1 SDE2 SDHAF1 SDR16C5 SEC23B SEC24D SEC63 SEH1L SEMA4D SEMA5A SENP1 SENP8 SEPSECS SERAC1 SERPINE1 SERTAD4 SETD1B SETD4 SF3A1 SF3B3 SFR1 SGCB SGMS2 SGO2 SGPP1 SH2B3 SH3BP4 SH3RF1 SIGLEC6 SIGLEC9 SIRT1 SIX3 SIX4 SKA1 SLC10A6 SLC16A14 SLC16A6 SLC16A7 SLC16A9 SLC19A2 SLC19A3 SLC1A4 SLC25A15 SLC25A30 SLC25A37 SLC25A40 SLC25A51 SLC26A2 SLC26A9 SLC29A2 SLC30A7 SLC35B4 SLC35F3 SLC35G1 SLC35H1 SLC38A7 SLC38A9 SLC39A1 SLC39A8 SLC39A9 SLC43A3 SLC44A1 SLC46A3 SLC48A1 SLC4A2 SLC68A1 SLC71A2 SLC75A1 SLC7A11 SLC7A2 SLC7A5 SLC9A5 SLCO3A1 SLF1 SLF2 SLITRK5 SLU7 SMAD7 SMARCA2 SMARCB1 SMC2 SMC4 SMIM7 SMU1 SMYD1 SNAP25 SNAP47 SNRPD1 SNX10 SNX11 SNX13 SNX2 SNX20 SNX22 SNX9 SOAT1 SOCS7 SORCS2 SORD SOWAHC SOX11 SP110 SP2 SP4 SP8 SPAG9 SPARC SPATA13 SPATA6 SPC24 SPCS3 SPIN4 SPRED2 SPRY4 SPTBN1 SQSTM1 SRCAP SRD5A1 SREBF1 SRPX2 SRSF7 SS18 SSPN SSTR2 SSU72 ST3GAL6 STAM STAMBPL1 STARD3 STARD8 STEEP1 STIL STK17B STK3 STMN3 STOX2 STX7 STXBP4 SUGT1 SUPT16H SV2B SYAP1 SYNCRIP SYNGR1 SYNJ2BP SYNM SYNPO2L SYT11 SYT7 TAF8 TAF9B TAFA3 TARDBP TARS2 TBC1D22B TBC1D25 TBC1D31 TBC1D4 TBL1X TCF7 TCFL5 TCHP TCN2 TDG TDP1 TECPR2 TENT4A TENT4B TERB2 TEX261 TEX30 TFCP2L1 TFG TGFBR2 TGFBR3L THBD THEM6 THOP1 THRA TIA1 TICAM2 TICRR TIFA TIGD5 TIMCC TIMM8B TIMP1 TJP2 TLCD5 TLE3 TMBIM6 TMC3 TMED10 TMEFF1 TMEM106A TMEM127 TMEM131L TMEM164 TMEM167A TMEM168 TMEM169 TMEM17 TMEM178B TMEM184A TMEM184B TMEM200A TMEM231 TMEM245 TMEM250 TMEM59 TMEM63C TMEM67 TMEM81 TMEM86A TMPO TMPPE TMTC2 TMTC3 TMTC4 TNFAIP3 TNFAIP6 TNFRSF13C TNFSF13 TNFSF13B TNPO3 TNRC6B TOB2 TOMM20 TOP1 TOPBP1 TOR1AIP1 TOR1B TOR3A TPD52L1 TPD52L2 TPGS1 TPGS2 TPM3 TPM4 TRAF1 TRAF3IP3 TRAIP TRAPPC2B TRIB3 TRIM23 TRIM59 TRIM65 TRIM67 TRIM68 TRIP13 TRIR TRMT10C TRMU TROAP TRPC1 TRPV1 TSKU TSLIG2 TSPYL4 TTC28 TTF2 TTK TTLL12 TTPA TTYH1 TTYH2 TUBB2A TUBGCP3 TULP1 UACA UBA5 UBA6 UBASH3B UBE2D1 UBE2D2 UBE2D3 UBE2K UBE2V1 UBE2V2 UBE2W UBIAD1 UBL3 UBN2 UBXN2A UCK1 UCP2 UGT2B28 UGT8 UNC119B UNC5B UNG UPK2 UPK3BL1 UPP1 UQCRC2 URM1 USB1 USH1G USP1 USP12 USP14 USP18 USP22 USP34 USP45 USP54 UVRAG VANGL1 VASH1 VASH2 VASN VGLL3 VPS13C VPS37B VPS37D VPS52 VPS8 VSIR VSTM4 VWA1 VXN WAPL WBP2 WDCP WDR44 WDR47 WDR73 WDR76 WDR82 WEE1 WFIKKN2 WNK1 WNT3 WNT7B WRN WT1 WWC1 WWC2 WWC3 XIAP XK XPA XPNPEP2 XPO1 XPO5 XPO6 XRCC3 YBX1 YIPF6 YME1L1 YOD1 YWHAE YWHAG YWHAZ ZBED11 ZBTB10 ZBTB14 ZBTB18 ZBTB33 ZBTB34 ZBTB45 ZBTB6 ZBTB7A ZBTB8B ZC3H12C ZDHHC2 ZDHHC23 ZDHHC9 ZEB1 ZFAND1 ZFP1 ZFP14 ZFP30 ZFP91 ZFYVE28 ZIC5 ZMAT2 ZMAT3 ZMAT5 ZMIZ1 ZMYM1 ZMYND11 ZNF114 ZNF12 ZNF124 ZNF136 ZNF138 ZNF165 ZNF17 ZNF184 ZNF200 ZNF212 ZNF215 ZNF226 ZNF230 ZNF248 ZNF254 ZNF263 ZNF267 ZNF268 ZNF273 ZNF28 ZNF292 ZNF320 ZNF324B ZNF345 ZNF346 ZNF366 ZNF384 ZNF385B ZNF431 ZNF443 ZNF444 ZNF449 ZNF45 ZNF486 ZNF514 ZNF519 ZNF525 ZNF528 ZNF529 ZNF551 ZNF552 ZNF573 ZNF584 ZNF609 ZNF611 ZNF620 ZNF638 ZNF641 ZNF652 ZNF660 ZNF675 ZNF689 ZNF70 ZNF701 ZNF704 ZNF710 ZNF776 ZNF780A ZNF793 ZNF799 ZNF823 ZNF846 ZNF85 ZNF853 ZNF99 ZNHIT3 ZNRF2 ZNRF3 ZSCAN2 ZSCAN22 ZSCAN9 ZSWIM3 ZXDC
